Paper: PMC4381107
Source: Rummagene, which extracts columns of genes from supplementary tables. Genes are given as human symbols even where the study used another organism, and not in the table's order.

Column: supp_bav020_Supplementary_Table_1.xlsx-Sheet1-Kinase
Caption: Supplementary Data
Genes (13): AKT1, CDK5, CHEK2, SIK2, PRKD1, ATR, MAPKAPK2, PKD1, CHEK1, ATM, SIK3, GSK3B, RPS6KA1

Column: supp_bav020_Supplementary_Table_1.xlsx-Sheet1-Substrate
Caption: Supplementary Data
Genes (46): CDC25C, SLITRK1, PRKCE, CDKN1B, KSR1, SSH1, MAP3K7, COP1, NCOR2, PAK4, CDCA7, CIC, RAF1, SYNPO2, VIM, TBC1D4, CTNNB1, HDAC7, STK11, HDAC5, MDM4, PLK1, SIK2, FOXO4, GEM, ATXN1, TSC2, FBXO4, ARHGEF2, ABL1, BRAF, ULK1, HDAC4, BAD, HDAC9, CDKN1A, HSF1, AKT1S1, YAP1, WWTR1, HDAC3, PACS2, CDC25A, ADAM22, CDC25B, BECN1
